Paper: PMC8741808
Source: Rummagene, which extracts columns of genes from supplementary tables. Genes are given as human symbols even where the study used another organism, and not in the table's order.

Column: 41598_2021_4302_MOESM2_ESM.xlsx-ST18_Incr_in_all_tissues-gene_id; 41598_2021_4302_MOESM2_ESM.xlsx-ST18_Incr_in_all_tissues-symbol
Caption: were still undergoing active treatment (combinations of prednisone, mycophenolate mofetil, hydroxychloroquine, and rituximab; Table **ST2**)  Supplementary Tables
Genes (39): ADAR, CMPK2, DDX60, DDX60L, DTX3L, EIF2AK2, EPSTI1, ETV7, HELZ2, HERC5, HERC6, IFI44, IFI44L, IFI6, IFIH1, IFIT1, IFIT2, IFIT3, ISG15, LAMP3, LGALS3BP, LYSMD2, MX1, N4BP1, OAS2, OAS3, OASL, PARP12, PARP14, PARP9, PATL1, PHF11, PNPT1, RSAD2, STAT1, TRIM25, USP18, XAF1, ZNFX1

Column: 41598_2021_4302_MOESM2_ESM.xlsx-ST19_DASM_Correlation-gene_id; 41598_2021_4302_MOESM2_ESM.xlsx-ST19_DASM_Correlation-symbol
Caption: were still undergoing active treatment (combinations of prednisone, mycophenolate mofetil, hydroxychloroquine, and rituximab; Table **ST2**)  Supplementary Tables
Genes (109): ADAR, AGRN, CABP4, CASS4, CBR1, CCL2, CCSER1, CD38, CHMP5, CMPK2, CPA6, CUL1, CXCL10, DDX60, DDX60L, DHX58, DSG2, DTX3L, EIF2AK2, EIF3L, EIF5B, EPHB2, EPSTI1, ERICH3, FAT4, GBP1, GCNT1, GOLGA8A, GTF2A2, HELZ2, HERC5, HERC6, HS3ST3A1, HSD17B10, IFI16, IFI27, IFI35, IFI44, IFI44L, IFI6, IFIH1, IFIT1, IFIT2, IFIT3, IRF7, ISG15, ITM2C, KIF11, KIF15, KLHL25, LAP3, LGALS3BP, LIPA, LY6E, MANF, MAP7D2, MCM4, MGME1, MKI67, MX1, MX2, MYO7B, MZB1, NDN, NMI, NOD1, OAS1, OAS2, OAS3, OASL, OTOF, PARP12, PARP14, PARP9, PHF11, PNPT1, PPM1K, RAPGEF5, RIGI, RNF213, RRM2, RSAD2, RTP4, SAMD4A, SAMD9, SAMD9L, SIGLEC1, SORL1, SP100, SP110, SPATS2L, STAT1, STAT2, TDRD7, TINF2, TLR7, TNFRSF19, TOMM7, TRIM22, TRIM5, TSHR, UBE2L6, USP18, USP43, XAF1, ZBP1, ZCCHC2, ZNF16, ZNF365

Column: 41598_2021_4302_MOESM2_ESM.xlsx-ST21_DASS_Correlation-gene_id
Caption: were still undergoing active treatment (combinations of prednisone, mycophenolate mofetil, hydroxychloroquine, and rituximab; Table **ST2**)  Supplementary Tables
Genes (153): ADAMTS14, ADAR, AGRN, CAPN1, CASS4, CCL2, CCL8, CCSER1, CD38, CES4A, CHMP5, CIMAP1B, CMPK2, CNP, COX7C, CPA6, CUL1, CXCL10, DDX60, DDX60L, DHX58, DTX3L, EID1, EIF2AK2, EIF3L, EIF4B, EPHB2, EPSTI1, ERICH3, ETV7, FIP1L1, GABRB3, GCNT1, GMFG, GMPR, GOLGA8R, GSN, GTF2A2, GTPBP2, HELZ2, HERC5, HERC6, HSD17B10, IFI16, IFI27, IFI35, IFI44, IFI44L, IFI6, IFIH1, IFIT1, IFIT2, IFIT3, IFITM3, ILK, IRF7, ISG15, KIF15, KIF5C, KLHDC7B, LAMP3, LGALS3BP, LMNB1, LUC7L3, LY6E, MAP7D2, MS4A4A, MX1, MX2, MYH10, MYO7B, NACA, NDN, NOD1, NSA2, OAS1, OAS2, OAS3, OTOF, PALS1, PARP9, PCNA, PHF11, PLA2G5, PML, PNISR, PNN, PNPT1, POLR3GL, PPM1K, RAPGEF5, RIGI, RNF213, RNF31, RPL10A, RPL11, RPL12, RPL13A, RPL14, RPL19, RPL23, RPL23A, RPL24, RPL27, RPL29, RPL3, RPL41, RPL5, RPL6, RPL7, RPL7A, RPLP1, RPS11, RPS20, RPS23, RPS24, RPS27, RPS27A, RPS29, RRM2, RSAD2, RTP4, RUFY4, SAMD9, SAMD9L, SIGLEC1, SLC25A34, SORL1, SPATS2L, SPG11, SRP14, STAT2, TDRD7, TINF2, TLR7, TNFRSF19, TNFSF10, TOMM7, TRAFD1, TRIM14, TRIM22, TRIM25, TRIM5, TSHR, TYMP, UNC93B1, UQCRB, USP18, USP43, VARS1, XAF1, ZBP1, ZNF365

Column: 41598_2021_4302_MOESM2_ESM.xlsx-ST21_DASS_Correlation-symbol
Caption: were still undergoing active treatment (combinations of prednisone, mycophenolate mofetil, hydroxychloroquine, and rituximab; Table **ST2**)  Supplementary Tables
Genes (154): ADAMTS14, ADAR, AGRN, CAPN1, CASS4, CCL2, CCL8, CCSER1, CD38, CES4A, CHMP5, CIMAP1B, CMPK2, CNP, COX7C, CPA6, CUL1, CXCL10, DDX60, DDX60L, DHX58, DTX3L, EID1, EIF2AK2, EIF3L, EIF4B, EPHB2, EPSTI1, ERICH3, ETV7, FIP1L1, GABRB3, GCNT1, GMFG, GMPR, GOLGA8R, GSN, GTF2A2, GTPBP2, HELZ2, HERC5, HERC6, HSD17B10, IFI16, IFI27, IFI35, IFI44, IFI44L, IFI6, IFIH1, IFIT1, IFIT2, IFIT3, IFITM3, ILK, IRF7, ISG15, KIF15, KIF5C, KLHDC7B, LAMP3, LGALS3BP, LMNB1, LUC7L3, LY6E, MAP7D2, MS4A4A, MX1, MX2, MYH10, MYO7B, NACA, NDN, NOD1, NSA2, OAS1, OAS2, OAS3, OTOF, PALS1, PARP9, PCNA, PHF11, PLA2G5, PML, PNISR, PNN, PNPT1, POLR3GL, PPM1K, RAPGEF5, RIGI, RNF213, RNF31, RPL10A, RPL11, RPL12, RPL13A, RPL14, RPL19, RPL23, RPL23A, RPL24, RPL27, RPL29, RPL3, RPL41, RPL5, RPL6, RPL7, RPL7A, RPLP1, RPS11, RPS20, RPS23, RPS24, RPS27, RPS27A, RPS29, RRM2, RSAD2, RTP4, RUFY4, SAMD9, SAMD9L, SCO2, SIGLEC1, SLC25A34, SORL1, SPATS2L, SPG11, SRP14, STAT2, TDRD7, TINF2, TLR7, TNFRSF19, TNFSF10, TOMM7, TRAFD1, TRIM14, TRIM22, TRIM25, TRIM5, TSHR, TYMP, UNC93B1, UQCRB, USP18, USP43, VARS1, XAF1, ZBP1, ZNF365

Column: 41598_2021_4302_MOESM2_ESM.xlsx-ST24_DAST_Correlation-gene_id
Caption: were still undergoing active treatment (combinations of prednisone, mycophenolate mofetil, hydroxychloroquine, and rituximab; Table **ST2**)  Supplementary Tables
Genes (229): ABCA13, ACP2, ADAMTS14, ADAR, AEBP1, AGRN, ANKRD22, APOL6, APPL2, BAIAP3, BCL2L14, BMX, C1QC, C1orf35, C21orf58, CABP4, CASS4, CBR1, CCL2, CCL8, CCSER1, CD38, CES4A, CHMP5, CIMAP1B, CMPK2, CMTR1, CNN2, CNP, COL6A2, COX7C, CPA6, CUL1, CXCL10, DDX60, DDX60L, DHX58, DSG2, DTX3L, EID1, EIF2AK2, EIF2S3B, EIF3L, EIF4B, EIF5B, EPHB2, EPSTI1, ERICH3, ETV7, FAT4, FBXO39, FFAR4, FIP1L1, FPGS, GBP1, GBP4, GBP5, GCNT1, GFPT2, GMFG, GMPR, GOLGA8A, GOLGA8R, GPATCH8, GTF2A2, GTF2F1, GTPBP2, HELZ2, HERC5, HERC6, HMBS, HS3ST3A1, HSD17B10, HSH2D, HSPB8, IFI16, IFI27, IFI35, IFI44, IFI44L, IFI6, IFIH1, IFIT1, IFIT2, IFIT3, IFIT5, IRF7, ISG15, ITM2C, KIAA1958, KIF11, KIF15, KIF5C, KLHDC7B, KLHL25, KLRC2, LAMP3, LAP3, LGALS3BP, LIPA, LMNB1, LPAR5, LUC7L3, LY6E, MANF, MAP3K6, MAP7D2, MCM4, MKI67, MRPL17, MS4A4A, MX1, MX2, MYH10, MYO7B, MZB1, NACA, NDN, NECTIN1, NMI, NOD1, NRF1, OAS1, OAS2, OAS3, OASL, OTOF, PABPC3, PARP12, PARP14, PARP9, PCNA, PDZD4, PET117, PGAP1, PHF11, PLA2G5, PLSCR4, PML, PNN, PNPT1, POLR3GL, PPM1K, PPP1R13B, PPP1R2B, PSMA4, PSMB8, RAB6C, RAPGEF5, RGPD1, RGPD4, RIGI, RNF168, RNF213, RNF216, RPL10A, RPL11, RPL12, RPL14, RPL19, RPL23A, RPL27, RPL3, RPL41, RPL5, RPL6, RPL7, RPL7A, RPLP1, RPS11, RPS23, RPS24, RPS27, RPS29, RRM2, RSAD2, RTP4, RUFY4, SAMD4A, SAMD9, SAMD9L, SCG5, SCMH1, SEMA4C, SHISA5, SIGLEC1, SLC35A4, SMCO2, SNX20, SORL1, SP100, SP110, SPATS2L, SPG11, SPRY2, STAT1, STAT2, STX4, TAP1, TBCEL, TDRD7, TINF2, TLR7, TMEM106A, TMSB4Y, TNFRSF19, TNFSF10, TOMM7, TRIM14, TRIM22, TRIM5, TRIM69, TSHR, TSNARE1, UBA7, UBE2L6, UNC93B1, UNKL, UQCRB, USP18, USP43, UTY, XAF1, ZBP1, ZC3H11C, ZCCHC2, ZFPM1, ZNF16, ZNF365

Column: 41598_2021_4302_MOESM2_ESM.xlsx-ST24_DAST_Correlation-symbol
Caption: were still undergoing active treatment (combinations of prednisone, mycophenolate mofetil, hydroxychloroquine, and rituximab; Table **ST2**)  Supplementary Tables
Genes (231): ABCA13, ACP2, ADAMTS14, ADAR, AEBP1, AGRN, ANKRD22, APOL6, APPL2, BAIAP3, BCL2L14, BMX, C1QC, C1orf35, C21orf58, CABP4, CASS4, CBR1, CCL2, CCL8, CCSER1, CD38, CES4A, CHMP5, CIMAP1B, CMPK2, CMTR1, CNN2, CNP, COL6A2, COX7C, CPA6, CUL1, CXCL10, DDX60, DDX60L, DHX58, DSG2, DTX3L, EID1, EIF2AK2, EIF2S3B, EIF3L, EIF4B, EIF5B, EPHB2, EPSTI1, ERICH3, ETV7, FAT4, FBXO39, FFAR4, FIP1L1, FPGS, GBP1, GBP4, GBP5, GCNT1, GFPT2, GMFG, GMPR, GOLGA8A, GOLGA8R, GPATCH8, GTF2A2, GTF2F1, GTPBP2, H2AC19, HELZ2, HERC5, HERC6, HMBS, HS3ST3A1, HSD17B10, HSH2D, HSPB8, IFI16, IFI27, IFI35, IFI44, IFI44L, IFI6, IFIH1, IFIT1, IFIT2, IFIT3, IFIT5, IRF7, ISG15, ITM2C, KIAA1958, KIF11, KIF15, KIF5C, KLHDC7B, KLHL25, KLRC2, LAMP3, LAP3, LGALS3BP, LIPA, LMNB1, LPAR5, LUC7L3, LY6E, MANF, MAP3K6, MAP7D2, MCM4, MKI67, MRPL17, MS4A4A, MX1, MX2, MYH10, MYO7B, MZB1, NACA, NDN, NECTIN1, NMI, NOD1, NOMO2, NRF1, OAS1, OAS2, OAS3, OASL, OTOF, PABPC3, PARP12, PARP14, PARP9, PCNA, PDZD4, PET117, PGAP1, PHF11, PLA2G5, PLSCR4, PML, PNN, PNPT1, POLR3GL, PPM1K, PPP1R13B, PPP1R2B, PSMA4, PSMB8, RAB6C, RAPGEF5, RGPD1, RGPD4, RIGI, RNF168, RNF213, RNF216, RPL10A, RPL11, RPL12, RPL14, RPL19, RPL23A, RPL27, RPL3, RPL41, RPL5, RPL6, RPL7, RPL7A, RPLP1, RPS11, RPS23, RPS24, RPS27, RPS29, RRM2, RSAD2, RTP4, RUFY4, SAMD4A, SAMD9, SAMD9L, SCG5, SCMH1, SCO2, SEMA4C, SHISA5, SIGLEC1, SLC35A4, SMCO2, SNX20, SORL1, SP100, SP110, SPATS2L, SPG11, SPRY2, STAT1, STAT2, STX4, TAP1, TBCEL, TDRD7, TINF2, TLR7, TMEM106A, TMSB4Y, TNFRSF19, TNFSF10, TOMM7, TRIM14, TRIM22, TRIM5, TRIM69, TSHR, TSNARE1, UBA7, UBE2L6, UNC93B1, UNKL, UQCRB, USP18, USP43, UTY, XAF1, ZBP1, ZCCHC2, ZFPM1, ZNF16, ZNF365

Column: 41598_2021_4302_MOESM2_ESM.xlsx-ST30_DE_and_correlated-gene_id; 41598_2021_4302_MOESM2_ESM.xlsx-ST30_DE_and_correlated-symbol
Caption: were still undergoing active treatment (combinations of prednisone, mycophenolate mofetil, hydroxychloroquine, and rituximab; Table **ST2**)  Supplementary Tables
Genes (21): AGRN, CCL2, CHMP5, CMPK2, CXCL10, DDX60L, EPSTI1, HELZ2, HERC6, IFI27, IFIH1, IFIT1, IFIT2, IFIT3, LGALS3BP, MX1, PARP9, SIGLEC1, TNFRSF19, TRIM22, USP18

Column: 41598_2021_4302_MOESM2_ESM.xlsx-ST31_PBMC_network_stats-gene_id
Caption: were still undergoing active treatment (combinations of prednisone, mycophenolate mofetil, hydroxychloroquine, and rituximab; Table **ST2**)  Supplementary Tables
Genes (237): ABCA13, ADAMTS14, ADAR, AEBP1, AGRN, ANKRD22, APOL6, APPL2, BCL2L14, BMX, C1QC, C1orf35, CAPN1, CASS4, CBR1, CCL2, CCL8, CCSER1, CD38, CES4A, CHMP5, CIMAP1B, CMPK2, CMTR1, CNN2, CNP, COL6A2, COX7C, CPA6, CUL1, CXCL10, DDX60, DDX60L, DHX58, DSG2, DTX3L, EID1, EIF2AK2, EIF2S3B, EIF3L, EIF4B, EIF5B, EPHB2, EPSTI1, ERICH3, ETV7, FAT4, FBXO39, FFAR4, FIP1L1, FPGS, GABRB3, GBP1, GBP4, GBP5, GCNT1, GFPT2, GMFG, GMPR, GOLGA8A, GOLGA8R, GPATCH8, GSN, GTF2A2, GTF2F1, GTPBP2, HELZ2, HERC5, HERC6, HS3ST3A1, HSD17B10, HSH2D, HSPB8, IFI16, IFI27, IFI35, IFI44, IFI44L, IFI6, IFIH1, IFIT1, IFIT2, IFIT3, IFIT5, IFITM3, ILK, IRF7, ISG15, ITM2C, KIAA1958, KIF11, KIF15, KIF5C, KLHDC7B, KLHL25, KLRC2, LAMP3, LAP3, LGALS3BP, LIPA, LMNB1, LPAR5, LUC7L3, LY6E, MANF, MAP3K6, MAP7D2, MCM4, MGME1, MKI67, MRPL17, MS4A4A, MX1, MX2, MYH10, MYO7B, MZB1, NACA, NDN, NECTIN1, NMI, NOD1, NRF1, NSA2, OAS1, OAS2, OAS3, OASL, OTOF, PABPC3, PALS1, PARP12, PARP14, PARP9, PCNA, PDZD4, PGAP1, PHF11, PLA2G5, PML, PNISR, PNN, PNPT1, POLR3GL, PPM1K, PPP1R13B, PPP1R2B, PSMA4, PSMB8, RAB6C, RAPGEF5, RGPD1, RGPD4, RIGI, RNF168, RNF213, RNF216, RNF31, RPL10A, RPL11, RPL12, RPL13A, RPL14, RPL19, RPL23, RPL23A, RPL24, RPL27, RPL29, RPL3, RPL41, RPL5, RPL6, RPL7, RPL7A, RPLP1, RPS11, RPS20, RPS23, RPS24, RPS27, RPS27A, RPS29, RRM2, RSAD2, RTP4, RUFY4, SAMD4A, SAMD9, SAMD9L, SCMH1, SEMA4C, SHISA5, SIGLEC1, SLC35A4, SMCO2, SNX20, SORL1, SP100, SP110, SPATS2L, SPG11, SPRY2, SRP14, STAT1, STAT2, STX4, TAP1, TBCEL, TDRD7, TINF2, TLR7, TMEM106A, TMSB4Y, TNFRSF19, TNFSF10, TOMM7, TRAFD1, TRIM14, TRIM22, TRIM25, TRIM5, TRIM69, TSHR, TYMP, UBA7, UBE2L6, UNC93B1, UQCRB, USP18, USP43, VARS1, XAF1, ZBP1, ZCCHC2, ZFPM1, ZNF365

Column: 41598_2021_4302_MOESM2_ESM.xlsx-ST31_PBMC_network_stats-symbol
Caption: were still undergoing active treatment (combinations of prednisone, mycophenolate mofetil, hydroxychloroquine, and rituximab; Table **ST2**)  Supplementary Tables
Genes (240): ABCA13, ADAMTS14, ADAR, AEBP1, AGRN, ANKRD22, APOL6, APPL2, BCL2L14, BMX, C1QC, C1orf35, CAPN1, CASS4, CBR1, CCL2, CCL8, CCSER1, CD38, CES4A, CHMP5, CIMAP1B, CMPK2, CMTR1, CNN2, CNP, COL6A2, COX7C, CPA6, CUL1, CXCL10, DDX60, DDX60L, DHX58, DSG2, DTX3L, EID1, EIF2AK2, EIF2S3B, EIF3L, EIF4B, EIF5B, EPHB2, EPSTI1, ERICH3, ETV7, FAT4, FBXO39, FFAR4, FIP1L1, FPGS, GABRB3, GBP1, GBP4, GBP5, GCNT1, GFPT2, GMFG, GMPR, GOLGA8A, GOLGA8R, GPATCH8, GSN, GTF2A2, GTF2F1, GTPBP2, H2AC19, HELZ2, HERC5, HERC6, HS3ST3A1, HSD17B10, HSH2D, HSPB8, IFI16, IFI27, IFI35, IFI44, IFI44L, IFI6, IFIH1, IFIT1, IFIT2, IFIT3, IFIT5, IFITM3, ILK, IRF7, ISG15, ITM2C, KIAA1958, KIF11, KIF15, KIF5C, KLHDC7B, KLHL25, KLRC2, LAMP3, LAP3, LGALS3BP, LIPA, LMNB1, LPAR5, LUC7L3, LY6E, MANF, MAP3K6, MAP7D2, MCM4, MGME1, MKI67, MRPL17, MS4A4A, MX1, MX2, MYH10, MYO7B, MZB1, NACA, NDN, NECTIN1, NMI, NOD1, NOMO2, NRF1, NSA2, OAS1, OAS2, OAS3, OASL, OTOF, PABPC3, PALS1, PARP12, PARP14, PARP9, PCNA, PDZD4, PGAP1, PHF11, PLA2G5, PML, PNISR, PNN, PNPT1, POLR3GL, PPM1K, PPP1R13B, PPP1R2B, PSMA4, PSMB8, RAB6C, RAPGEF5, RGPD1, RGPD4, RIGI, RNF168, RNF213, RNF216, RNF31, RPL10A, RPL11, RPL12, RPL13A, RPL14, RPL19, RPL23, RPL23A, RPL24, RPL27, RPL29, RPL3, RPL41, RPL5, RPL6, RPL7, RPL7A, RPLP1, RPS11, RPS20, RPS23, RPS24, RPS27, RPS27A, RPS29, RRM2, RSAD2, RTP4, RUFY4, SAMD4A, SAMD9, SAMD9L, SCMH1, SCO2, SEMA4C, SHISA5, SIGLEC1, SLC35A4, SMCO2, SNX20, SORL1, SP100, SP110, SPATS2L, SPG11, SPRY2, SRP14, STAT1, STAT2, STX4, TAP1, TBCEL, TDRD7, TINF2, TLR7, TMEM106A, TMSB4Y, TNFRSF19, TNFSF10, TOMM7, TRAFD1, TRIM14, TRIM22, TRIM25, TRIM5, TRIM69, TSHR, TYMP, UBA7, UBE2L6, UNC93B1, UQCRB, USP18, USP43, VARS1, XAF1, ZBP1, ZCCHC2, ZFPM1, ZNF365

Column: 41598_2021_4302_MOESM2_ESM.xlsx-ST32_SOMA_untreated_v_control-gene_id
Caption: were still undergoing active treatment (combinations of prednisone, mycophenolate mofetil, hydroxychloroquine, and rituximab; Table **ST2**)  Supplementary Tables
Genes (219): ACE2, ACVR1B, ADAM12, ADAMTS1, ADGRE2, ADGRE5, AIF1, AIMP1, AKR1A1, AKT1, AKT2, AKT3, ALDOA, ANGPT2, APOD, APOL1, B2M, BCL2L2, BCL2L2-PABPN1, BMP6, BRF1, C2, C5, C6, C9, CALR, CAMK2D, CAPN1, CAPNS1, CASP2, CCDC80, CCL2, CCL21, CCL3L3, CCNB1, CD163, CD200R1, CD209, CD244, CD300C, CD48, CD59, CD70, CD84, CDH15, CDH3, CDH6, CDK1, CFH, CHRDL1, CLEC11A, CLU, CNDP2, CRK, CSF1, CST7, CTSS, CX3CL1, CXCL1, CXCL10, CXCL11, CXCL13, CXCL16, DCN, DCTN2, DCTPP1, DLL1, DLL4, DNAJC19, DSG1, EFEMP1, EHMT2, ENTPD1, ENTPD5, EPHA1, EPHB2, FCER2, FCN1, FGF18, FGF2, FLT3, GAPDH, GAS1, GDI2, GNLY, GPI, GREM1, GRN, HAVCR2, HBEGF, HCK, HJV, HMGB1, HMGCR, HMGN1, HMOX2, HNRNPA2B1, HNRNPAB, HSP90AA1, HSP90AB1, HSPA1A, HSPA8, HTRA2, IL10RA, IL16, IL18R1, IL1RN, IL20RA, IL23A, IL2RA, IL34, IL37, IL7, ING1, ISG15, ITGA1, ITGB1, JAG1, JUN, KPNA2, KRT18, KYNU, LAMA1, LAMB1, LAMC1, LCK, LDHB, LGALS3, LGALS3BP, LGALS9, LGMN, LRP1B, LTA, LTB, LTBP4, LY96, LYVE1, MAPK14, MAPK9, MAPKAPK3, MCL1, MDH1, METAP2, MICB, MPO, MSTN, NAGK, NID1, NID2, NOTCH2, NR1D1, NR3C1, NRXN1, NTF3, NTN4, NUDCD3, PAK3, PDCD1LG2, PDE11A, PDE2A, PDE3A, PDE4D, PGK1, PIK3CG, PLA2G2A, PLAUR, PLCG1, PLK1, POR, PPIA, PPP3CA, PSME1, RASA1, RB1, RGMB, RPS27A, RTN4R, SCARB2, SERPINF1, SFN, SFRP1, SFTPD, SHC1, SIGLEC7, SLAMF6, SLC25A18, SMOC1, SPOCK2, STAT1, STAT6, STC1, SUMO3, SYNCRIP, TBK1, TG, THBS2, THBS4, TIMP1, TLR4, TNFRSF10A, TNFRSF13B, TNFRSF1A, TNFRSF1B, TNFRSF21, TOP1, UBE2I, UFC1, VCAM1, VEGFA, VWF, XRCC6, YES1, YWHAB, YWHAE, YWHAG, YWHAH, YWHAQ, YWHAZ, ZAP70

Column: 41598_2021_4302_MOESM2_ESM.xlsx-ST32_SOMA_untreated_v_control-symbol
Caption: were still undergoing active treatment (combinations of prednisone, mycophenolate mofetil, hydroxychloroquine, and rituximab; Table **ST2**)  Supplementary Tables
Genes (219): ACE2, ACVR1B, ADAM12, ADAMTS1, ADGRE2, ADGRE5, AIF1, AIMP1, AKR1A1, AKT1, AKT2, AKT3, ALDOA, ANGPT2, APOD, APOL1, B2M, BCL2L2, BCL2L2-PABPN1, BMP6, BRF1, C2, C5, C6, C9, CALR, CAMK2D, CAPN1, CAPNS1, CASP2, CCDC80, CCL2, CCL21, CCL3L1, CCNB1, CD163, CD200R1, CD209, CD244, CD300C, CD48, CD59, CD70, CD84, CDH15, CDH3, CDH6, CDK1, CFH, CHRDL1, CLEC11A, CLU, CNDP2, CRK, CSF1, CST7, CTSS, CX3CL1, CXCL1, CXCL10, CXCL11, CXCL13, CXCL16, DCN, DCTN2, DCTPP1, DLL1, DLL4, DNAJC19, DSG1, EFEMP1, EHMT2, ENTPD1, ENTPD5, EPHA1, EPHB2, FCER2, FCN1, FGF18, FGF2, FLT3, GAPDH, GAS1, GDI2, GNLY, GPI, GREM1, GRN, HAVCR2, HBEGF, HCK, HJV, HMGB1, HMGCR, HMGN1, HMOX2, HNRNPA2B1, HNRNPAB, HSP90AA1, HSP90AB1, HSPA1A, HSPA8, HTRA2, IL10RA, IL16, IL18R1, IL1RN, IL20RA, IL23A, IL2RA, IL34, IL37, IL7, ING1, ISG15, ITGA1, ITGB1, JAG1, JUN, KPNA2, KRT18, KYNU, LAMA1, LAMB1, LAMC1, LCK, LDHB, LGALS3, LGALS3BP, LGALS9, LGMN, LRP1B, LTA, LTB, LTBP4, LY96, LYVE1, MAPK14, MAPK9, MAPKAPK3, MCL1, MDH1, METAP2, MICB, MPO, MSTN, NAGK, NID1, NID2, NOTCH2, NR1D1, NR3C1, NRXN1, NTF3, NTN4, NUDCD3, PAK3, PDCD1LG2, PDE11A, PDE2A, PDE3A, PDE4D, PGK1, PIK3CG, PLA2G2A, PLAUR, PLCG1, PLK1, POR, PPIA, PPP3CA, PSME1, RASA1, RB1, RGMB, RPS27A, RTN4R, SCARB2, SERPINF1, SFN, SFRP1, SFTPD, SHC1, SIGLEC7, SLAMF6, SLC25A18, SMOC1, SPOCK2, STAT1, STAT6, STC1, SUMO3, SYNCRIP, TBK1, TG, THBS2, THBS4, TIMP1, TLR4, TNFRSF10A, TNFRSF13B, TNFRSF1A, TNFRSF1B, TNFRSF21, TOP1, UBE2I, UFC1, VCAM1, VEGFA, VWF, XRCC6, YES1, YWHAB, YWHAE, YWHAG, YWHAH, YWHAQ, YWHAZ, ZAP70

Column: 41598_2021_4302_MOESM2_ESM.xlsx-ST33_SOMA_untreated_v_inactive-gene_id
Caption: were still undergoing active treatment (combinations of prednisone, mycophenolate mofetil, hydroxychloroquine, and rituximab; Table **ST2**)  Supplementary Tables
Genes (11): ADAM12, CCL3L3, CFH, CXCL1, CXCL10, EPHB2, FGF2, IL1RN, ISG15, LGALS3BP, STAT1

Column: 41598_2021_4302_MOESM2_ESM.xlsx-ST33_SOMA_untreated_v_inactive-symbol
Caption: were still undergoing active treatment (combinations of prednisone, mycophenolate mofetil, hydroxychloroquine, and rituximab; Table **ST2**)  Supplementary Tables
Genes (11): ADAM12, CCL3L1, CFH, CXCL1, CXCL10, EPHB2, FGF2, IL1RN, ISG15, LGALS3BP, STAT1
